Gene lists read by software from the paper's tables and supplementary files (Rummagene). Names were converted to human gene symbols, whatever the organism studied; row order is not kept.

Genes (5): CCL20 IL17A IL17F IL22 STAT3
Column: v1.xml-Table_1-Cytokine_mRNA_Fold; v1.xml-Table_2-mRNA_Fold

Paper: PMC2789678
